Paper: PMC13640306
Gene lists read by software from the paper's tables and supplementary files (Rummagene). Names were converted to human gene symbols, whatever the organism studied; row order is not kept.

Column: v1.xml-Table_1-Heatwave_Definition_HD; v1.xml-Table_3-Definition
Genes (5): HDAC5, HDAC4, HDAC6, HDAC2, HDAC3
